Source: Rummagene, which extracts columns of genes from supplementary tables. Genes are given as human symbols even where the study used another organism, and not in the table's order.

Genes (6): CD82 CRYBG1 DENND2B MMP11 SDCBP ST7
Column: 41598_2025_89782_MOESM1_ESM.xlsx-Contents-Table

Genes (9): AXIN1 CACNG2 EMILIN2 HCAR1 KNTC1 NRXN1 RARB SP1 TMEM131
Column: 41598_2025_89782_MOESM1_ESM.xlsx-ST4-Unnamed_4

Genes (52): AAAS AMHR2 ARHGDIG ASB16 ATXN7L3 AXIN1 CACNG2 CCDC62 DECR2 DENR EIF3D EMILIN2 FAM171A2 FAM234A GRN HBA1 HBA2 HBQ1 HCAR1 HCAR2 HCAR3 HROB IFT27 IRX3 ITGA2B KNTC1 LUC7L MAP3K12 MRPL28 MYG1 MYL12A NME4 NPFF PCBP2 PDIA2 PFDN5 PGAP6 PRR13 RAB11FIP3 RARB RGS11 RSRC2 RUNDC3A SLC25A39 SLC4A1 SP1 SP7 TARBP2 TMEM131 TMUB2 UBTF ZCCHC8
Column: 41598_2025_89782_MOESM1_ESM.xlsx-ST5-Unnamed_1

Paper: PMC11814315
